Gene lists read by software from the paper's tables and supplementary files (Rummagene). Names were converted to human gene symbols, whatever the organism studied; row order is not kept.

Genes (13): APOC3, B2M, CFD, FGA, HBB, IGF2, IGFBP2, IGFBP6, LOX, PFN1, PGLYRP1, SPP2, TMSB10
Column: v1.xml-Table_I-Gene_name

Paper: PMC10231688
